Gene lists read by software from the paper's tables and supplementary files (Rummagene). Names were converted to human gene symbols, whatever the organism studied; row order is not kept.

Genes (1401): AARS1, AATF, ABHD14A, ABL1, ACAA1, ACACA, ACAD11, ACADVL, ACBD3, ACD, ACIN1, ACSBG1, ACTB, ACTG1, ACTN1, ACTN4, ACTR1A, ACTR1B, ACTR2, ACTR3, ACVR1B, ADAMTS1, ADAMTS4, ADAR, ADD1, ADD3, ADGRG1, ADGRL4, ADRM1, AFG3L2, AGFG2, AGO4, AGPAT2, AHNAK, AHSA1, AIP, AK1, AKAP8, AKR1A1, AKT1S1, AKT2, ALDH1A1, ALDH1L1, ALDOA, ALG2, ALG6, ALKBH7, ALS2, AMMECR1L, ANAPC16, ANGPTL2, ANGPTL4, ANK2, ANKFY1, ANKMY2, ANKRD13A, ANKRD28, ANKRD52, ANKS3, ANKZF1, ANO10, ANXA1, ANXA11, ANXA2, ANXA6, ANXA7, AOX1, AP1B1, AP2A2, AP2B1, AP2M1, AP3D1, APBB3, APEX1, APH1A, APLP2, APMAP, APOLD1, APPBP2, ARCN1, ARF3, ARF6, ARFGAP1, ARFGAP2, ARHGAP1, ARHGAP30, ARHGAP44, ARHGAP5, ARHGDIA, ARHGDIB, ARHGEF1, ARHGEF40, ARIH1, ARK2N, ARL2, ARL5A, ARLN, ARMC6, ARPC1B, ARPC5, ARRB1, ARRDC3, ASCC1, ASCC2, ASH1L, ATF7, ATG101, ATG2A, ATG9A, ATL3, ATMIN, ATN1, ATP13A1, ATP13A2, ATP1A1, ATP2C1, ATP5F1A, ATP6V0A1, ATP6V1E1, ATP9A, ATXN7L3B, AUH, AUP1, AURKAIP1, AVEN, AXL, AZGP1, AZI2, AZIN1, B2M, B4GALT3, B4GALT5, BACE1, BAD, BAG3, BAG5, BAZ2A, BBS1, BCAM, BCAP29, BCAR1, BCL2L12, BCL2L2, BCL3, BCL6, BCL9L, BCS1L, BICDL1, BLOC1S6, BLVRA, BLVRB, BMI1, BNIP3L, BOP1, BRD4, BRD9, BRIX1, BRMS1, BROX, BSDC1, BTD, BTF3, BUD23, BYSL, C11orf68, C1QA, C1R, C1S, C1orf35, C2orf68, CAB39, CACYBP, CALCOCO1, CALD1, CALM1, CALM3, CAMK1, CAMKK2, CAMLG, CANX, CAP1, CAPN7, CAPNS1, CAPZB, CAV1, CAVIN1, CAVIN2, CBR1, CBX1, CC2D1A, CCAR1, CCAR2, CCDC14, CCDC152, CCDC159, CCDC47, CCDC97, CCNG2, CCNI, CCNL2, CCS, CCT2, CCT3, CCT6A, CCT7, CD276, CD300LG, CD68, CD74, CD81, CD93, CDC42EP1, CDC42EP2, CDC42EP4, CDC5L, CDH11, CDH3, CDK13, CDK9, CDKN1B, CDV3, CEBPA, CEBPG, CEBPZ, CELF1, CENPB, CEP295, CEP350, CERS2, CFAP36, CGN, CHD3, CHP1, CIAPIN1, CIC, CINP, CIRBP, CISD3, CISH, CIZ1, CLEC11A, CLIC4, CLIP1, CLIP3, CLK1, CLPTM1, CLPTM1L, CLTB, CNBP, CNN1, CNN3, CNNM3, CNOT12, CNP, CNPY3, CNTFR, COASY, COG7, COL1A2, COL3A1, COL5A2, COLGALT1, COMMD1, COMMD7, COPA, COPE, COPG1, COPS7A, COQ4, CORO6, COX4I1, COX6B1, COX6C, COX7A2L, CPA3, CPSF7, CRADD, CREBL2, CRIP1, CRIP2, CRK, CSAD, CSDE1, CSK, CSNK1D, CSNK1E, CSNK1G2, CSPG4, CSRNP1, CTDNEP1, CTDP1, CTDSP1, CTNNA1, CTNNBIP1, CTNND1, CTSD, CTTN, CUEDC2, CUL4A, CWC27, CXADR, CXCL1, CXCR5, CYCS, CYP27A1, CYTH1, CYTH2, CYTH3, DAB2IP, DACT3, DAD1, DAZAP1, DAZAP2, DBNDD2, DCAF1, DCAF15, DCAF5, DCAF6, DCHS1, DCUN1D3, DDIT3, DDIT4, DDOST, DDR2, DDX17, DDX21, DDX23, DDX24, DDX41, DDX5, DEDD, DEDD2, DEGS1, DELE1, DENR, DERA, DESI1, DGKH, DHRS3, DHX29, DHX35, DHX57, DHX8, DIABLO, DIAPH1, DICER1, DIPK1A, DLG4, DLST, DMAC1, DNAH11, DNAJA1, DNAJA3, DNAJB11, DNAJB4, DNAJC2, DNAJC21, DNM2, DOK4, DOT1L, DPH7, DPM2, DPY19L4, DPYSL3, DST, DSTN, DUS1L, DUSP1, DVL1, DYNC1H1, DYNLL1, EAPP, ECE1, ECH1, ECHS1, EDC3, EEF1D, EEF2, EEIG1, EFHD2, EGLN2, EGR1, EHD2, EIF2B4, EIF2B5, EIF2S1, EIF3G, EIF4A1, EIF4G1, EIF5A, EIF5B, ELK3, ELOA, ELOF1, EMC10, EMC3, ENG, ENOPH1, EPAS1, EPB41L2, EPG5, EPHX1, EPN1, EPS8, ERAL1, ERBIN, ERF, ERGIC1, ERO1A, ERP29, ESAM, ESYT1, ETF1, ETFB, ETS1, EWSR1, EXOSC10, EZH1, FAAP100, FAF1, FAM120A, FAM120AOS, FAM131A, FAM168B, FAM193A, FAM219A, FAR1, FARSA, FASTK, FBH1, FBN1, FBRSL1, FDPS, FERMT2, FGD5, FHL3, FITM2, FJX1, FKBP2, FKBP5, FKBP8, FLII, FLOT2, FOS, FOSB, FOSL2, FOXJ3, FOXK2, FOXO1, FSTL1, FTH1, FUS, FYRD1, GAK, GALK2, GAPDH, GARS1, GBE1, GBF1, GDE1, GDI2, GET4, GGA1, GHDC, GINM1, GIT1, GIT2, GLIS2, GLO1, GLOD4, GLRX3, GLT8D1, GLUD1, GMPR2, GNAI2, GNAI3, GNB1, GNB2, GNG11, GNG5, GNL3, GOLGA2, GOLGA4, GOLGA7, GOLPH3, GORASP1, GORASP2, GOT1, GPAA1, GPATCH8, GPBP1L1, GPD1, GPI, GPN1, GPS1, GPX4, GRK2, GRK6, GRN, GSTO1, GSTP1, GTF2A2, GTF2F1, GTF3C1, GTPBP2, GYS1, H2AJ, HACD3, HADH, HADHA, HAUS5, HCFC1R1, HDGFL2, HECTD4, HERC2, HERC4, HEXA, HGS, HIF1A, HIKESHI, HINT1, HIP1R, HM13, HMBOX1, HMG20B, HNRNPA2B1, HNRNPAB, HNRNPDL, HNRNPF, HNRNPH1, HNRNPH3, HNRNPK, HNRNPL, HNRNPM, HNRNPUL1, HP1BP3, HRAS, HSD17B4, HSP90AA1, HSP90AB1, HSPA5, HSPA8, HSPA9, HSPBAP1, HSPD1, HYAL2, HYPK, IARS2, ID1, ID3, IFNAR1, IFNGR1, IFNGR2, IFT74, IGFBP4, IGSF9, IL1R1, IL6, IL6ST, ILF3, ILRUN, INAFM1, INTS10, INTS12, INTS3, IPO13, IPO4, IPO7, ISYNA1, ITGA3, ITGB1, ITGB5, ITPK1, ITPRID2, ITPRIP, ITPRIPL2, ITSN1, JADE1, JAK1, JMJD4, JMJD6, JMJD8, JOSD1, JPT2, JUN, JUNB, JUND, KANSL3, KARS1, KAT2A, KATNIP, KCNIP2, KCTD18, KDELR1, KDM2A, KDM3B, KDM6B, KHSRP, KIAA0319L, KIAA1191, KIF1C, KIF5B, KIFAP3, KLC4, KLF13, KLF6, KLHDC3, KLHL21, KLK11, KMT2D, KPNA6, KTI12, KTN1, LAMB2, LAMTOR2, LAMTOR4, LAPTM4A, LASP1, LATS2, LCAT, LDLR, LENG8, LEP, LEPROT, LETM1, LHFPL6, LIMK1, LIPE, LLGL1, LMAN1, LMBRD1, LMNA, LMNB1, LMTK2, LPCAT3, LPP, LRP1, LRRC59, LRRC8A, LTAP1, LTV1, LUC7L2, LYAR, LYL1, LZTS2, MACROH2A1, MAN1C1, MAN2A2, MAP1LC3B, MAP2K2, MAP2K7, MAP3K14, MAP3K3, MAP4, MAP4K5, MAP7D1, MAPK3, MAPK8IP3, MAPKAPK2, MAPRE1, MARCHF6, MARF1, MARK2, MAST4, MATCAP1, MAX, MBD1, MBD2, MBD3, MBD4, MBD6, MBIP, MBNL1, MCAM, MCL1, MCRS1, MDH2, MEA1, MED13L, MED25, MEF2D, MEGF8, MEIS1, MESD, METAP1, METAP2, METTL17, METTL3, MFF, MFN2, MGAT4B, MGLL, MIDN, MIS18BP1, MKNK2, MLEC, MLH1, MLLT6, MLX, MMP14, MMP2, MNT, MOB2, MOB4, MORC2, MRAP, MRFAP1, MROH1, MRPL12, MRPL22, MRPL37, MRPL4, MRPS15, MRPS16, MRPS2, MRPS24, MRPS34, MSRB2, MTA1, MTCH1, MTDH, MTHFD2, MTMR12, MTMR4, MTPAP, MTPN, MXD1, MXD4, MXRA8, MYADM, MYBBP1A, MYC, MYCBP, MYD88, MYH11, MYH9, MYL12A, MYL12B, MYL6, MYLK, MYO1G, NAA38, NAA50, NAB2, NACA, NACC1, NANS, NAPA, NARS1, NAT9, NCBP2, NCBP3, NCF2, NCKAP1, NCOA5, NCOR2, NDRG2, NDUFA7, NDUFA8, NDUFAB1, NDUFAF4, NDUFB1, NDUFB10, NDUFB7, NDUFB9, NDUFC2, NDUFS7, NDUFV2, NECAP2, NEIL1, NENF, NEO1, NF2, NFATC1, NFE2L1, NFIL3, NFKB2, NFKBIA, NFKBIZ, NGRN, NKG7, NOAZFP, NOLC1, NOP16, NOSIP, NOTCH3, NPR1, NR1D1, NR1D2, NR4A1, NR4A2, NRF1, NRROS, NSD1, NSMCE1, NUBP2, NUCB1, NUCKS1, NUCLEOLIN, NUDT16, NUDT8, NUMA1, NUMB, NUMBL, NUP133, NUP58, NXF1, OAZ1, OGDH, OPTN, OTUD4, OXSR1, P3H4, P4HB, PABPC4, PABPN1, PACS2, PALLD, PALM, PAM, PAM16, PARVA, PATL1, PAWR, PBXIP1, PCBP2, PCDH18, PCF11, PCNA, PCNP, PDCD5, PDCD6, PDE6D, PDE8A, PDGFC, PDGFRB, PDIA3, PDIA5, PDIA6, PDLIM7, PEA15, PEBP1, PELP1, PER1, PES1, PEX16, PEX19, PFKFB3, PFN1, PGD, PGLS, PHB1, PHC2, PHKB, PHRF1, PIAS3, PIK3C2B, PIM1, PIP4P1, PIP5K1C, PKD1, PKD2, PKM, PLBD2, PLCB3, PLCG1, PLIN1, PLSCR3, PLXNB2, PMEPA1, PMP22, PMPCA, PMVK, PNN, PNPLA2, PNRC1, POLDIP2, POLG, POLR2C, POLR2L, POP4, POR, PPID, PPP1R15B, PPP1R2, PPP1R37, PPP1R3E, PPP2CA, PPP2R1A, PPP2R5B, PPP6R1, PPP6R3, PPRC1, PRCC, PRDX3, PRDX5, PRDX6, PRF1, PRKAR1A, PRKAR2B, PRKCSH, PRKDC, PRMT2IP, PRPF18, PRPF19, PRPF31, PRPF38A, PRPF40A, PRPF6, PRPF8, PSIP1, PSMA6, PSMA7, PSMB1, PSMB3, PSMB4, PSMB5, PSMB6, PSMB7, PSMC4, PSMC5, PSMD14, PSMD3, PSMD4, PSMD8, PSME2, PSMF1, PSMG3, PTBP1, PTCD3, PTGES2, PTGES3, PTK2, PTK7, PTOV1, PTP4A1, PTPN1, PTPN18, PTPN23, PTPRF, PTPRN2, PUM1, PXN, PYGO2, QPCTL, R3HDM2, RAB11B, RAB11FIP1, RAB11FIP3, RAB1B, RAB35, RAB5C, RAB7A, RABL6, RACK1, RAD21, RAD23A, RAD23B, RAMP2, RAPGEF1, RARG, RARS1, RASGRP2, RASIP1, RASSF1, RAVER1, RBM14, RBM15B, RBM34, RBM5, RC3H2, RELA, RELL1, RETREG3, REXO1, RFNG, RFX1, RFXANK, RGP1, RGS10, RHOA, RHOBTB2, RHOG, RHOQ, RHOT2, RICTOR, RIN1, RIN3, RIPOR1, RLIG1, RMDN3, RMND5B, RNASE4, RNF121, RNF135, RNF139, RNF181, RNF19A, RNF216, RNF217, RNF25, RNF4, RNF7, RNH1, RNPEPL1, RPL13A, RPL15, RPL22, RPL27A, RPL30, RPL32, RPL37A, RPL7A, RPL8, RPLP0, RPLP1, RPN2, RPS12, RPS16, RPS17, RPS20, RPS21, RPS24, RPS28, RPS5, RRAGC, RRAS, RSF1, RSRP1, RTCB, RTF2, RTN3, RUFY2, RUVBL2, RWDD3, RXRA, S100A6, SAFB, SAMD8, SAMHD1, SAP30BP, SARAF, SARNP, SARS1, SATB1, SBNO2, SCAF11, SCAF8, SCAMP2, SCAMP4, SCP2, SCRIB, SCYL1, SDF4, SDHB, SEC13, SEC23A, SEC61A1, SEC63, SEL1L, SELENOF, SELENOK, SELENOP, SELENOT, SELPLG, SEMA3G, SENP1, SEPHS2, SERINC1, SERINC3, SERP1, SERPING1, SERPINH1, SERTAD1, SETD5, SETD7, SF1, SF3A1, SF3B1, SF3B2, SF3B6, SFPQ, SFSWAP, SGK1, SH2B1, SH3BGRL3, SH3BP5, SH3GL1, SH3GLB1, SHC1, SHISA5, SHMT2, SHROOM1, SIRT2, SIRT6, SKIC8, SKP1, SLBP, SLC12A4, SLC25A23, SLC25A25, SLC26A11, SLC26A6, SLC27A1, SLC35A4, SLC35B2, SLC35F2, SLC39A1, SLC39A14, SLC39A9, SLC3A2, SLC66A1, SLC71A1, SLC75A1, SLC7A6, SLC7A6OS, SLC8B1, SLCO2B1, SLTM, SMARCA4, SMG7, SMIM29, SMIM3, SMURF1, SMYD3, SMYD5, SND1, SNRK, SNRPA, SNX1, SNX3, SNX33, SNX9, SOCS3, SON, SORBS3, SPEG, SPEN, SPHK2, SPIDR, SPOP, SPRED2, SPRY1, SPRYD3, SPSB3, SPTAN1, SQOR, SQSTM1, SRC, SREBF1, SREBF2, SRGN, SRP68, SRP9, SRPRA, SRRM2, SRRT, SRSF11, SRSF2, SRSF3, SRSF4, SRSF5, SRSF6, SRSF9, SSB, SSNA1, SSR3, SSRP1, SSU72, ST13, ST6GALNAC6, STAB1, STARD3, STAT1, STAT3, STAT5A, STAT5B, STIP1, STK25, STMP1, STRN4, STT3B, STX12, STX16, SUCO, SUMO3, SUN1, SUN2, SUPT16H, SUPT7L, SURF4, SYBU, SYNPO, SZRD1, TADA3, TAF10, TAF7, TAGLN, TAGLN2, TANK, TAOK2, TAPBP, TARS1, TAX1BP3, TBC1D10B, TBC1D13, TBCEL, TCERG1, TCF12, TCF25, TCF7L1, TEF, TENT4A, TERF2IP, TESK1, TEX2, TFIP11, TGFBR2, TGS1, THAP4, THAP7, THSD1, THUMPD1, TIA1, TIAL1, TIMM13, TIMM21, TIMMDC1, TIMP2, TJAP1, TJP1, TJP2, TKFC, TLE5, TLN1, TLNRD1, TM9SF3, TM9SF4, TMBIM6, TMCO1, TMED10, TMED2, TMED9, TMEM109, TMEM131, TMEM150A, TMEM168, TMEM214, TMEM259, TMEM39A, TMEM43, TMEM87A, TMEM94, TMOD1, TMSB10, TMT1A, TNFAIP1, TNFRSF12A, TNFRSF14, TNFRSF1A, TNFSF12, TNFSF13, TNIP1, TNKS, TNRC18, TNS1, TNS2, TOB1, TOLLIP, TOMM20, TOMM5, TOMM70, TOP1, TOP2B, TOR1AIP2, TP53RK, TPCN1, TPD52L2, TPM3, TPP1, TPR, TPT1, TRADD, TRAF7, TRAK2, TRIB1, TRIM28, TRIM41, TRIM47, TRIP12, TRIP4, TRRAP, TSHZ1, TSSC4, TST, TTC39C, TTF1, TTL, TTYH3, TUBB4B, TUT1, TXLNA, TXN2, TXNDC12, TXNIP, TXNL1, TXNRD1, TYROBP, TYW1, U2AF2, UBA2, UBAP1, UBAP2L, UBE2D3, UBE2F, UBE2M, UBE4B, UBR1, UBXN4, UCK2, UNK, UPF1, UPF2, UQCC3, UQCR11, USF1, USP1, USP21, VAMP3, VAMP5, VAPA, VASN, VASP, VCP, VDAC3, VIM, VKORC1, VKORC1L1, VPS13D, VPS25, VPS35L, VTI1B, VWA1, WBP2, WDFY1, WDR1, WDR26, WDR37, WDR48, WDR5, WDR74, WDR82, WDR83OS, WDTC1, WIPI2, WIZ, WNK1, WWP2, XPO1, XRCC6, YDJC, YIF1A, YIPF3, YKT6, YPEL5, YWHAB, YWHAE, YWHAG, YWHAH, YWHAZ, YY1AP1, ZACN, ZBTB20, ZBTB48, ZBTB5, ZC3H11A, ZDHHC12, ZDHHC5, ZFAND3, ZFP36, ZFPM2, ZFYVE21, ZNF282, ZNF337, ZNF358, ZNF385A, ZNF395, ZNF451, ZNF524, ZNF598, ZNF609, ZNF687, ZNF700, ZNF777, ZNF830, ZNFX1, ZNHIT1, ZNRF2, ZPR1, ZSWIM8, ZYX
Column: 41467_2020_20087_MOESM11_ESM.xlsx-Supplementary_Data_8B-MohammadiVg_ADPVSC
Caption: S-LDSC. We determined that the non-coding annotations retained the bulk of the overall signals (**8**)  Supplementary Dataset 8

Genes (1401): AAGAB, ABCA2, ABHD8, ABT1, ACADS, ACAP2, ACAT2, ACD, ACIN1, ACP2, ACSL3, ACTL6A, ACTN1, ACTN4, ACTR5, ADCK5, ADD1, ADGRA3, ADGRL2, ADGRV1, ADIPOR2, AFDN, AFG3L2, AGFG1, AGFG2, AGGF1, AHNAK, AIMP2, AIRIM, AKAP10, AKAP8, AKT2, ALKBH1, ALKBH5, AMD1, AMFR, AMMECR1L, AMZ2, ANKFY1, ANKIB1, ANKRD11, ANKRD13A, ANKRD17, ANKRD23, ANKRD40, ANKS3, ANO8, ANP32E, ANXA11, AP1B1, AP2A1, AP2B1, AP2M1, AP2S1, AP3B1, APBB3, APEH, APEX1, APH1A, APH1B, APOBEC3C, APPL1, ARAP1, ARF3, ARFGAP1, ARFGAP2, ARFRP1, ARHGAP23, ARHGAP35, ARHGAP5, ARHGEF10L, ARHGEF12, ARHGEF7, ARL1, ARL2, ARL6IP4, ARMC6, ARMH3, ARPC1B, ARPC5, ASCC2, ASPSCR1, ASTN1, ASXL1, ATAD3A, ATE1, ATF7, ATG101, ATG13, ATG16L1, ATG4D, ATG7, ATG9A, ATP13A2, ATP5F1B, ATP5F1C, ATP5IF1, ATP6V0B, ATP8B1, ATRN, ATXN1L, ATXN7L3, AVPI1, AXIN1, AZIN1, B2M, B4GALT3, B4GALT5, BABAM1, BACH1, BAD, BAG5, BAHD1, BAZ2A, BCAS2, BCKDHA, BCKDK, BCL2L12, BCL2L13, BCL2L2, BCL9, BCL9L, BCS1L, BICD2, BICRA, BIVM, BLMH, BLOC1S5, BLOC1S6, BMS1, BNIP3L, BPNT1, BRD1, BRD3, BRD4, BRF1, BRMS1, BSDC1, BSG, BTBD1, BTG1, BTRC, BUB3, C11orf24, C14orf119, C17orf58, C18orf21, C1R, C1S, C1orf198, C1orf21, C1orf35, CAB39, CALCOCO1, CALD1, CALM3, CAMK2G, CAMKK2, CANT1, CANX, CAP1, CAPN1, CAPN10, CASKIN2, CBR4, CBX1, CBX5, CBX6, CCDC106, CCDC137, CCDC14, CCDC159, CCDC51, CCDC61, CCDC9, CCDC91, CCSER2, CCT2, CCT6A, CD14, CD2AP, CD53, CD74, CD93, CDAN1, CDC34, CDC42BPB, CDC42SE1, CDC50A, CDC5L, CDH2, CDK17, CDKN1A, CDKN1B, CELF1, CEP20, CERS2, CERT1, CES2, CFL2, CHD3, CHD4, CHD9, CHERP, CHFR, CHGA, CHKA, CHMP2B, CHP1, CHPF, CHRD, CHRNB1, CIRBP, CIT, CIZ1, CLASP1, CLASP2, CLASRP, CLCN3, CLDN12, CLEC11A, CLK1, CLSTN1, CLTB, CLUH, CMPK1, CNN3, CNOT11, CNP, COASY, COG3, COG5, COL12A1, COL3A1, COL4A1, COL5A3, COLGALT1, COPE, COPS2, COPS3, COPS7A, COPS7B, COQ10B, COQ9, CORO1A, COX18, COX6C, CPPED1, CPSF2, CPSF6, CPSF7, CPT1A, CPT2, CREB3L1, CREM, CRK, CRTC2, CSDE1, CSE1L, CSNK1A1, CSNK1D, CSNK1E, CSNK1G3, CSNK2A1, CSNK2A2, CTC1, CTDSP1, CTF1, CTNNA1, CTNND1, CTSO, CTTN, CUL3, CUL4A, CUL5, CUL7, CWC22, CWC27, CYP51A1, DAD1, DALRD3, DAPK3, DAZAP1, DAZAP2, DBR1, DCAF10, DCAF12, DCAF15, DCAF6, DCAF8, DCPH1, DCUN1D3, DCUN1D4, DDB2, DDIT4, DDO, DDOST, DDRGK1, DDX1, DDX17, DDX18, DDX21, DDX24, DDX42, DDX49, DDX5, DDX50, DDX56, DENND1A, DENND4A, DENND6A, DESI2, DET1, DGKG, DHDDS, DHTKD1, DHX57, DIAPH1, DICER1, DKK3, DLG1, DLG4, DLGAP4, DMAC2L, DMWD, DNAAF2, DNAJA1, DNAJA3, DNAJB5, DNAJC1, DNAJC11, DNAJC25, DNAJC5, DNASE2, DNM2, DOCK1, DOHH, DOLPP1, DOT1L, DPAGT1, DPH7, DPM2, DPP9, DTD2, DTX3, DUSP14, DVL2, DYNC1H1, DYNC2I2, DYNLL1, DYNLL2, DZIP3, EAPP, ECH1, ECHS1, EDC4, EEA1, EEF1D, EEF2, EFR3A, EGR1, EHD2, EID2, EIF2AK2, EIF2B1, EIF3G, EIF4A2, EIF4G1, EIF5, EIF5A, EIF5B, EIPR1, ELAVL1, ELOA, ELOF1, ELOVL5, EMC3, EML6, ENG, ENSA, EP300, EPAS1, EPM2AIP1, EPN2, EPS15, ERAL1, ERBIN, ERCC5, ERF, ERICH1, ERLIN1, ERRFI1, ESAM, ESYT1, ESYT2, ETF1, ETFB, EXD2, EXTL3, EZH1, FAF2, FAM120A, FAM120AOS, FAM13A, FAM171B, FAM174A, FAM193A, FAM219A, FAM91A1, FANCL, FASTK, FAXDC2, FBH1, FBLN5, FBXL20, FBXL6, FBXO28, FBXO31, FBXO38, FBXO42, FBXO8, FBXW2, FBXW5, FCHSD2, FDPS, FERMT2, FICD, FIG4, FKBP15, FLII, FLOT2, FLT4, FNBP4, FNDC3B, FNDC4, FOS, FOXJ2, FOXJ3, FRS2, FUCA1, FUS, FYTTD1, G3BP1, GAK, GANAB, GAPDH, GART, GAS2L1, GATA6, GATAD2A, GATAD2B, GBF1, GCC2, GDE1, GDI2, GFER, GHITM, GIPC1, GIT2, GLB1, GLCE, GLO1, GLRX3, GMEB2, GNE, GNG12, GNPAT, GNPDA1, GNPNAT1, GNS, GOLGA1, GOLGA2, GOLGA4, GOLGB1, GOLPH3L, GPATCH8, GPBP1L1, GPI, GPN2, GPS1, GPS2, GRB14, GRINA, GRK6, GRN, GTF2H3, GUCD1, GUK1, GZF1, H2AC6, HACD2, HACL2, HADHA, HBP1, HDAC3, HDAC4, HDAC7, HDGFL2, HDLBP, HEATR5B, HEBP1, HECTD1, HERC3, HERPUD1, HEYL, HGF, HIF1AN, HIKESHI, HINT3, HIPK1, HIPK2, HIVEP2, HMGCS1, HMGXB3, HNRNPA1, HNRNPA2B1, HNRNPA3, HNRNPC, HNRNPH3, HNRNPK, HNRNPL, HNRNPM, HNRNPUL1, HOXB7, HPS3, HRAS, HSBP1, HSP90AA1, HSP90AB1, HSPA8, HSPA9, HSPH1, HTT, HYAL2, HYOU1, HYPK, IARS1, IARS2, ICAM1, ID1, IER5, IFFO1, IFIT2, IFIT3, IFNAR1, IFRD2, IFT172, IFT22, IFT46, IGFBP7, IL1R1, IL6ST, ILK, IMMT, IMP3, IMP4, INPP1, INPPL1, INTS3, IP6K1, IPO13, IPO5, IPO7, IPO8, IRF2, IRF2BPL, IRS1, ISLR, IST1, ITGAM, ITGB1, ITPRID2, ITPRIP, JAK1, JMJD4, JOSD1, JUND, KARS1, KAT2B, KBTBD2, KCTD11, KCTD12, KCTD3, KDELR1, KDM2A, KEAP1, KHSRP, KIDINS220, KIF13B, KIFC3, KLC1, KLF6, KLF9, KLHDC9, KLHL21, KMT2B, KMT2D, KPNA1, KPNA2, KPNA4, LAMB2, LAMTOR2, LAMTOR5, LANCL1, LANCL2, LARGE1, LATS2, LCP1, LENG8, LEPROT, LEPROTL1, LGALSL, LGR4, LIAS, LMBR1, LMF2, LMNA, LMNB2, LMO2, LMTK2, LONP1, LONP2, LPP, LRRC32, LRRC42, LRRC47, LRRC59, LTO1, LUC7L, LZTS2, MACROH2A1, MAD1L1, MADD, MAGEF1, MAML1, MAN2A1, MAP1LC3B, MAP1S, MAP2K2, MAP2K5, MAP2K7, MAP3K10, MAP3K4, MAP7D1, MAPK1, MAPRE2, MARCHF5, MARCHF6, MARCHF8, MARK3, MARK4, MAU2, MAX, MBD3, MBTD1, MBTPS1, MCAT, MCEE, MCM3, MCM7, MCMBP, MCRS1, MDH2, MED11, MED22, MED25, MEF2A, MEF2C, MEF2D, MEIS1, MEPCE, METAP2, METTL17, MFN2, MGAT1, MIB1, MICAL2, MICAL3, MIDN, MIER2, MINDY3, MIOS, MKLN1, MKNK1, MKRN1, MLEC, MLX, MLYCD, MNT, MOB1A, MOB2, MOB3A, MORC2, MORN2, MPC1, MPC2, MPND, MRAP, MRPL10, MRPL20, MRPL22, MRPL28, MRPL37, MRPL4, MRPS14, MRPS17, MRPS2, MRPS33, MRPS34, MRPS35, MSRA, MSRB2, MT2A, MTA2, MTDH, MTIF2, MTIF3, MTMR10, MTRFR, MUS81, MXI1, MYBBP1A, MYCBP, MYH10, MYH9, MYL12A, MYO1C, MYO5A, MYO9B, N4BP1, NAA38, NACA, NADK, NANS, NAPA, NAT9, NCKAP1, NCKAP5L, NCOA5, NDFIP1, NDUFA7, NDUFA8, NDUFB1, NDUFB7, NDUFC2, NDUFS2, NDUFS4, NDUFS7, NDUFV1, NDUFV2, NEK9, NELFA, NENF, NEURL4, NFAT5, NFATC3, NFE2L1, NFIA, NFKBIA, NGDN, NHLRC2, NHSL3, NIPAL3, NIPSNAP2, NKTR, NLGN2, NME3, NNT, NOL10, NOL11, NOL3, NOLC1, NOP10, NOP9, NOTCH2, NOTCH3, NPAS2, NR1D1, NR1H3, NR4A1, NR4A2, NRIP1, NSF, NSMAF, NUBP2, NUCLEOLIN, NUDC, NUDCD3, NUDT16, NUDT3, NUMB, NUP93, NXF1, OARD1, ODC1, OGFRL1, OPA3, OPLAH, OSBPL2, OSBPL9, OSTF1, OTUD4, OXA1L, OXR1, OXSR1, P2RX4, P3H4, P4HB, PACS1, PAFAH1B1, PAFAH1B2, PAK4, PAN2, PANK3, PANK4, PCGF5, PCM1, PCNP, PDCD4, PDCD6, PDE12, PDE6D, PDGFRB, PDS5A, PEAK1, PEBP1, PER3, PEX10, PEX14, PEX16, PEX26, PFDN1, PFKM, PFN1, PGAM5, PGLS, PHETA1, PHF2, PHF21A, PHLPP1, PI4K2A, PI4KA, PIAS4, PIK3IP1, PIK3R2, PIKFYVE, PIP4K2B, PIP5K1C, PITPNA, PITPNM2, PJA2, PKD1, PKM, PLA2G12A, PLA2G15, PLCXD3, PLEKHG5, PLEKHH3, PLEKHM2, PLIN3, PLOD1, PLPP6, PLPPR2, PLRG1, PLSCR1, PMEPA1, PML, PMM2, PMPCA, PMPCB, PMVK, PNISR, PNMA8B, PNN, PNPO, PNRC1, POLDIP2, POLDIP3, POLK, POLR1G, POLR3E, POMT1, POR, PPFIBP1, PPID, PPIP5K1, PPM1F, PPP1CC, PPP1R12A, PPP1R14A, PPP1R15B, PPP1R16A, PPP1R37, PPP2CA, PPP4R3A, PPP6R1, PPP6R2, PPP6R3, PRCP, PRDM2, PRDX3, PRDX5, PREP, PRKAR2A, PRKAR2B, PRKCSH, PROSER1, PRPF19, PRPF31, PRPF40A, PSEN1, PSMA7, PSMB1, PSMB4, PSMB6, PSMB7, PSMD12, PSMD2, PSMD3, PSMD4, PSME2, PSME4, PSMF1, PSMG2, PSMG3, PTBP1, PTGES2, PTGES3, PTK2, PTPA, PTPRG, PUM1, PXMP4, QARS1, QKI, QPCTL, QRSL1, R3HCC1, R3HDM2, RAB11A, RAB11B, RAB1B, RAB2B, RAB34, RAB35, RAB3GAP1, RAB4A, RAB4B, RAB5C, RABGAP1, RABGGTB, RABL6, RAD21, RAD23B, RAF1, RAI1, RALA, RARG, RARS2, RAVER1, RBFA, RBFOX2, RBM12, RBM25, RBM28, RC3H2, RCAN1, RDH11, REEP3, REPIN1, REV3L, REXO4, RFX1, RGP1, RGS1, RHOA, RHOBTB2, RHOT1, RHOT2, RIC1, RILPL1, RIOK2, RIOK3, RIPOR3, RMND1, RMND5A, RNF14, RNF181, RNF185, RNF187, RNF20, RNF216, RNF26, RNF34, RNF7, RNMT, RNPEPL1, ROBO4, RPL13A, RPL15, RPL27A, RPL37A, RPN2, RPP14, RPRD2, RPS12, RPS16, RPS17, RPS20, RPS5, RPS6KA1, RPTOR, RRAS, RREB1, RRP1, RSF1, RSPO3, RSRC2, RSRP1, RSU1, RTCB, RTL6, RUBCN, SAP18, SARAF, SARM1, SART3, SBF2, SCAMP1, SCAMP2, SCAMP4, SCP2, SCYL2, SDHAF3, SEC23A, SEC24C, SEC31A, SEC61A1, SEC63, SEMA6A, SEMA6B, SERINC1, SERPINB8, SERPING1, SERTAD1, SERTAD3, SETD1B, SETD5, SETX, SF3A1, SF3B1, SFXN5, SGTA, SH2B1, SH3BGRL3, SH3BP5L, SHARPIN, SHTN1, SIK3, SIRT2, SIRT3, SIRT6, SIX5, SKI, SKP1, SLBP, SLC15A4, SLC1A3, SLC25A32, SLC26A11, SLC30A9, SLC35A4, SLC35H1, SLC39A1, SLC39A6, SLC39A9, SLC3A2, SLC44A1, SLC48A1, SLC5A3, SLC61A1, SLC9A1, SLMAP, SMAD2, SMAD4, SMARCA2, SMARCA4, SMARCA5, SMARCD2, SMC4, SMG1, SMIM29, SMO, SMURF1, SNAPC5, SNAPIN, SND1, SNRNP70, SNTB2, SNX11, SNX15, SNX18, SNX29, SNX33, SNX5, SNX9, SON, SORBS1, SOS2, SOX13, SPAG9, SPCS3, SPEN, SPPL2B, SPRYD3, SPSB3, SPTAN1, SPTBN2, SPTY2D1, SQOR, SRC, SRP14, SRP54, SRP9, SRPRA, SRRM2, SRSF2, SRSF4, SRSF5, SRSF8, SRSF9, SRXN1, SSNA1, SSRP1, ST3GAL3, ST6GAL1, STAG1, STARD3, STARD7, STAT3, STAU1, STAU2, STK10, STK11IP, STK3, STK36, STN1, STOML1, STRADA, STRN4, STT3A, SUFU, SUMO3, SUN1, SUN2, SUPT16H, SUPT20H, SURF4, SUSD6, SUZ12, SVEP1, SYNGR2, SYNPO, SYPL2, SZRD1, SZT2, TACC1, TADA3, TAF10, TAF11, TAF2, TAOK1, TATDN2, TBC1D10A, TBC1D10B, TBC1D13, TBC1D14, TBC1D15, TBC1D17, TBC1D20, TBC1D22A, TBK1, TBX3, TCERG1, TCF3, TCF4, TCF7L2, TCHP, TECPR2, TEF, TEP1, TERF2IP, TESK1, TFB2M, TFG, TFIP11, TGFBR2, THADA, THRAP3, TIA1, TIE1, TIMM17A, TJAP1, TJP1, TKFC, TLK1, TLN1, TLR4, TM9SF4, TMBIM6, TMED9, TMEM106C, TMEM109, TMEM127, TMEM150A, TMEM161A, TMEM167B, TMEM168, TMEM184C, TMEM186, TMEM245, TMEM259, TMEM41B, TMEM43, TMEM60, TMEM63B, TMEM8B, TMF1, TMOD1, TMOD3, TMPO, TMUB2, TNFRSF1A, TNIP1, TNPO3, TNRC18, TNS1, TOB1, TOM1, TOMM22, TOMM40, TOMM70, TOPORS, TOR1A, TPCN1, TPD52L2, TPP2, TPR, TRA2A, TRAF3IP2, TRAF7, TRIB1, TRIM21, TRIM28, TRIP12, TRIP4, TRMT6, TRUB2, TSC1, TSC2, TSEN15, TSPAN14, TSPYL1, TSPYL4, TTC17, TTC28, TTL, TTLL5, TUBA1B, TUFT1, TXNDC11, TXNIP, TXNL1, TXNRD1, U2AF2, U2SURP, UBA2, UBA7, UBALD2, UBE2J1, UBE2R2, UBE3C, UBFD1, UBP1, UBTF, UBXN11, UHMK1, UIMC1, ULK1, UNC45A, UNC50, UNKL, UPF1, UQCR11, UQCRC2, URGCP, USP47, USP5, USP8, USPL1, UTP20, UTP6, VAMP4, VCF1, VCP, VCPKMT, VEZT, VPS26B, VPS37A, VPS37B, VPS37C, VPS39, VPS54, VSTM4, VTI1B, VWA1, VWA5B2, WASL, WDFY2, WDR1, WDR11, WDR20, WDR24, WDR33, WDR43, WDR48, WDR82, WDR83OS, WIZ, WNK1, WRAP73, WRNIP1, WWC2, WWP2, WWTR1, XPO1, XPO6, XPO7, XRCC6, YAE1, YAP1, YIF1A, YIF1B, YIPF3, YJU2, YME1L1, YPEL2, YWHAB, YWHAE, YWHAG, ZBED3, ZBED5, ZBTB17, ZBTB35, ZC3H11A, ZC3H13, ZCCHC14, ZCCHC24, ZCCHC3, ZDHHC3, ZDHHC5, ZDHHC8, ZER1, ZFC3H1, ZFP91, ZFTRAF1, ZFYVE1, ZFYVE21, ZHX3, ZKSCAN1, ZKSCAN8, ZMYND8, ZNF106, ZNF133, ZNF219, ZNF22, ZNF224, ZNF280D, ZNF292, ZNF318, ZNF335, ZNF395, ZNF444, ZNF446, ZNF451, ZNF512, ZNF512B, ZNF516, ZNF579, ZNF672, ZNF740, ZNF746, ZNF770, ZNF784, ZNF787, ZNF839, ZNF862, ZNF865, ZNFX1, ZNRD2, ZSWIM8
Column: 41467_2020_20087_MOESM11_ESM.xlsx-Supplementary_Data_8B-MohammadiVg_ADRNLG
Caption: S-LDSC. We determined that the non-coding annotations retained the bulk of the overall signals (**8**)  Supplementary Dataset 8

Paper: PMC7721881 (part 58 of 81)
